Paper: PMC8370613 (part 2 of 2)
Source: Rummagene, which extracts columns of genes from supplementary tables. Genes are given as human symbols even where the study used another organism, and not in the table's order.

Column: pbio.3001364.s036.xlsx-S9D-_GSEA_p53_Pathway-PRO-seq_p53_pathway_enrichment_DMSO_vs_Nutlin_in_either_p53_-_-_MCF10As_or_40p53_WTp53_cells
Caption: **S10 Data**  Numerical raw data.Associated with S9 Fig. File contains tabs with labels corresponding to relevant panel.(XLSX)  Click here for additional data file
Genes (195): ABAT, ABCC5, ABHD4, ACVR1B, ADA, AEN, AK1, ALOX15B, ANKRA2, APAF1, APP, ATF3, BAIAP2, BAK1, BAX, BLCAP, BMP2, BTG1, BTG2, CASP1, CCND2, CCND3, CCNG1, CCNK, CCP110, CD81, CD82, CDH13, CDK5R1, CDKN1A, CDKN2A, CDKN2AIP, CDKN2B, CEBPA, CGRRF1, CLCA2, COQ8A, CSRNP2, CTSD, CTSF, CYFIP2, DCXR, DDB2, DDIT3, DDIT4, DEF6, DGKA, DNTTIP2, DRAM1, EI24, ELP1, EPHA2, EPHX1, EPS8L2, ERCC5, F2R, FAM162A, FAS, FBXW7, FDXR, FGF13, FOS, FOXO3, FUCA1, GADD45A, GLS2, GM2A, GPX2, HBEGF, HDAC3, HEXIM1, HINT1, HMOX1, HRAS, HSPA4L, IER3, IER5, IFI30, IL1A, INHBB, IP6K2, IRAK1, ISCU, ITGB4, JAG2, JUN, KIF13B, KLF4, KLK8, KRT17, LDHB, LIF, MAPKAPK3, MDM2, MKNK2, MXD1, MXD4, NDRG1, NHLH2, NINJ1, NOL8, NOTCH1, NUDT15, NUPR1, OSGIN1, PCNA, PDGFA, PERP, PHLDA3, PIDD1, PITPNC1, PLK2, PLK3, PLXNB2, PMM1, POLH, POM121, PPM1D, PPP1R15A, PRKAB1, PRMT2, PROCR, PTPN14, PTPRE, RAB40C, RACK1, RAD51C, RAD9A, RALGDS, RAP2B, RB1, RCHY1, RETSAT, RGS16, RHBDF2, RNF19B, RPL18, RPL36, RPS12, RPS27L, RRAD, RRP8, RXRA, S100A10, S100A4, SAT1, SDC1, SEC61A1, SERPINB5, SERTAD3, SESN1, SFN, SLC19A2, SLC35D1, SLC3A2, SLC7A11, SOCS1, SP1, SPHK1, ST14, STEAP3, STOM, TAP1, TAX1BP3, TCHH, TCN2, TGFA, TGFB1, TM4SF1, TM7SF3, TNFSF9, TNNI1, TOB1, TP53, TP63, TPD52L1, TPRKB, TRAF4, TRAFD1, TRIAP1, TRIB3, TSC22D1, TSPYL2, TXNIP, UPP1, VAMP8, VDR, VWA5A, WRAP73, WWP1, XPC, ZBTB16, ZFP36L1, ZMAT3, ZNF365

Column: pbio.3001364.s035.xlsx-S8-_Gene_DESeq2_WTp53WTp53-PRO-seq_DESeq2_differential_analysis_at_annotated_gene_regions_in_WTp53_WTp53_DMSO_vs_Nutlin
Caption: **S9 Data**  Numerical raw data.Associated with S8 Fig. File contains tabs with labels corresponding to relevant panel.(XLSX)  Click here for additional data file
Genes (1728): A3GALT2, AARS2, ABCA7, ABCB10, ABCB6, ABCB7, ABCC4, ABCE1, ABHD14A-ACY1, ABI2, ACACA, ACADVL, ACER2, ACTN1, ACYP2, ADAM9, ADAMTS13, ADAMTS7, ADAT2, ADAT3, ADCK5, ADCY3, ADGRA3, ADGRG1, ADIG, ADK, ADRM1, ADSS2, AEN, AFAP1, AFDN, AFF3, AFG2A, AGFG1, AGL, AGPAT5, AGPS, AGRN, AGTPBP1, AHCTF1, AHI1, AHNAK2, AIDA, AKAP11, AKAP6, AKT3, ALCAM, ALMS1, ALS2CL, AMD1, AMDHD2, AMIGO3, ANAPC1, ANK1, ANKHD1, ANKHD1-EIF4EBP3, ANKK1, ANKRD10, ANKRD17, ANKRD18A, ANKRD18B, ANKRD28, ANKRD36, ANKRD36B, ANKRD36C, ANKRD46, ANLN, ANXA1, ANXA2, AOPEP, AP3B1, AP3M2, APAF1, APOBEC3C, APOBEC3D, APP, APPL1, ARAP1, ARAP2, AREG, ARFGAP1, ARFGAP2, ARHGAP1, ARHGAP12, ARHGAP21, ARHGAP29, ARHGAP30, ARHGAP32, ARHGEF28, ARID1B, ARID2, ARIH1, ARK2C, ARL13B, ARL6IP4, ARMC8, ARRDC3, ARSJ, ARVCF, ASAP1, ASMT, ASPH, ASPM, ASXL2, ATAD2, ATAD5, ATE1, ATF2, ATF4, ATF6, ATF7IP, ATL2, ATP11B, ATP11C, ATP13A3, ATP2B1, ATP2C1, ATP5IF1, ATP6V0C, ATP8A1, ATR, ATRX, ATXN10, ATXN7, AUH, AUP1, AURKAIP1, AXL, AZIN1, BACH2, BARD1, BAX, BAZ1B, BBC3, BBX, BCL2L11, BCL7A, BEND3, BICC1, BICD1, BIRC6, BLCAP, BLNK, BLOC1S2, BLTP1, BMAL2, BMP2K, BMPR1A, BMPR1B, BORA, BORCS6, BORCS8-MEF2B, BRD10, BRD7, BRI3BP, BRIP1, BRMS1, BRWD1, BRWD3, BSCL2, BTBD1, BTBD19, BTG2, BUB1, BUB1B, BZW1, BZW2, C12orf60, C16orf95, C17orf107, C19orf33, C1orf74, C2CD5, C4A, C4B, CABYR, CACNG8, CACUL1, CALR, CAMK2B, CAMSAP2, CAND1, CAPN7, CAPRIN2, CASP8AP2, CAST, CATSPERG, CBFA2T3, CBFB, CBX3, CCDC32, CCDC51, CCDC66, CCDC88A, CCDC90B, CCDC91, CCDC97, CCNB1IP1, CCNE2, CCNG1, CCNH, CCNT2, CCNY, CCS, CCSER2, CD109, CD226, CD2AP, CD320, CD55, CD68, CD82, CDAN1, CDC25A, CDC42BPG, CDC45, CDC73, CDCA7, CDCA7L, CDK1, CDK11A, CDK14, CDK17, CDK2AP2, CDK6, CDK8, CDKAL1, CDKN1A, CDPF1, CDV3, CDYL, CEBPZ, CEL, CENPC, CENPF, CENPI, CENPU, CEP152, CEP170, CEP170B, CEP192, CEP295, CEP350, CEP55, CEP57, CEP83, CES2, CFAP74, CGGBP1, CHADL, CHCHD3, CHCHD7, CHD1, CHD7, CHEK1, CHM, CHML, CHMP2A, CHMP4A, CHMP6, CHN1, CHPT1, CHRAC1, CHST6, CHSY1, CHSY3, CIAO2B, CIC, CIP2A, CIRBP, CITED2, CITED4, CLASP2, CLEC18A, CLIP2, CLIP4, CLMN, CLN8, CLOCK, CLPP, CLSPN, CLTB, CLU, CMBL, CMC1, CMSS1, CNN2, CNOT2, CNOT7, CNTLN, CNTRL, COG8, COL18A1, COL7A1, COL8A1, COMMD10, COMMD5, COP1, COPS2, COQ8A, CORO1B, CORO2B, CPNE5, CPNE7, CPS1, CPSF6, CREB1, CRIM1, CROCC, CRTC2, CRYBG1, CSF1, CSGALNACT1, CSNK1G3, CSNK2A2, CSPG4, CSPP1, CST3, CSTF3, CTBP1, CTC1, CTDSPL2, CTNNA1, CTNNBIP1, CTNND1, CTSC, CTSD, CUL1, CUL7, CWC27, CXXC1, CYB561D2, CYB5A, CYFIP2, CYGB, DALRD3, DARS1, DBF4, DCAF16, DCAF5, DCAF6, DCBLD1, DCUN1D4, DCUN1D5, DDB2, DDIT4, DDT, DDX10, DDX41, DDX46, DEK, DENND1B, DGKH, DGKZ, DHFR, DHX15, DHX29, DHX36, DHX9, DIAPH2, DIAPH3, DICER1, DIP2C, DLG1, DMPK, DMXL2, DNAI3, DNAJA1, DNAJB1, DNAJB14, DNAJB2, DNAJC1, DNAJC10, DNAJC13, DNAJC15, DNER, DOCK11, DOCK5, DOCK7, DOK3, DOLK, DPY19L1, DPYD, DRAM1, DRC5, DRD2, DROSHA, DSCC1, DTL, DTNBP1, DTX2, DUS3L, DUT, DYM, DYNC2H1, DYNLT1, DYRK1A, E2F1, E2F2, E2F3, E2F5, E2F7, ECHDC1, ECPAS, ECT2, EDA2R, EDC4, EEF1E1, EEF2, EEF2K, EFEMP1, EFNA5, EFNB1, EFNB2, EFR3A, EGLN3, EHBP1, EI24, EIF1AX, EIF3E, EIF3G, EIF3H, EIF3M, EIF4B, EIF4E, EIF4EBP2, EIF5B, ELAPOR1, ELAVL2, ELF2, ELL, ELOVL5, ELOVL6, EMC2, EML2, EML4, ENAH, ENOX1, EPB41L4B, EPHA2, EPN3, EPPK1, EPS15, EPS8L2, ERCC1, ERGIC2, ERI1, ERI2, ERLIN1, ERMP1, ERO1A, ESF1, ESRRA, EVA1C, EXD2, EXO1, EXOC4, EXOC6, EXOC7, EXOSC4, EXPH5, FAF1, FAM111B, FAM120A, FAM135A, FAM13A, FAM13C, FAM184A, FAM222A, FAM241A, FAM3C, FAM43A, FAM86B1, FAM86B2, FANCA, FANCC, FANCI, FANCL, FAR1, FAR2, FARSA, FARSB, FBRS, FBXL18, FBXL3, FBXL4, FBXO22, FBXO5, FDXR, FERMT2, FGD4, FGF18, FIGN, FIP1L1, FIRRM, FIS1, FKBP5, FLNA, FLOT1, FLVCR1, FMC1, FMNL2, FMR1, FNBP1L, FNDC3A, FNDC3B, FOCAD, FOSL1, FOXD4L3, FOXD4L4, FOXD4L5, FOXD4L6, FOXJ3, FOXP1, FRMD8, FRMPD2, FRYL, FSCN1, FSD1L, FUBP1, FXYD3, FZD3, G2E3, G3BP1, GAA, GABRE, GADD45A, GALE, GALNS, GALNT14, GAPDH, GART, GAS2L3, GAS7, GASK1B, GATD1, GCLC, GDF15, GDF5, GIGYF2, GINS3, GIT1, GJC2, GLB1L, GLB1L2, GLCE, GLI3, GLI4, GLS, GLS2, GLUD1, GM2A, GMPS, GNB4, GOLM1, GOLPH3, GPBP1, GPC1, GPHN, GPM6B, GPR141, GPR180, GPRC5A, GPX1, GRAMD4, GREB1, GREB1L, GRIK5, GRIN2C, GRN, GRWD1, GSPT1, GSTCD, GSTP1, H1-10, H1-4, H2BC21, H3C13, H3C3, HACD2, HACE1, HAT1, HAUS6, HBS1L, HDAC2, HDGFL3, HEATR1, HELLS, HELZ2, HES2, HHAT, HIBADH, HIVEP1, HIVEP2, HLTF, HMBOX1, HMCN2, HMGA2, HNRNPAB, HNRNPD, HNRNPR, HOATZ, HOMER1, HOOK1, HPRT1, HRAS, HS2ST1, HS6ST2, HSD17B1, HSD17B8, HSPA5, HSPA6, HSPG2, HUWE1, HYPK, ICAM4, ICE1, ICOSLG, ID3, IDUA, IER2, IER3, IER5, IFFO2, IGF2BP3, IKBIP, IKZF2, ILKAP, IMMP2L, IMPA2, INKA2, INPP4B, INPP5A, INPP5D, INPP5F, INTS1, INTS6, IP6K2, IPO11, IPO5, IPO9, IQCB1, IRF2BP2, IRF2BPL, ISCU, ISG20, ITGB1, ITGB8, ITPKC, ITPRID2, JAG2, JAZF1, JMJD1C, JMJD7, JMJD7-PLA2G4B, JPH1, JUNB, JUND, KANK1, KANK3, KAT6A, KAT6B, KATNAL1, KATNAL2, KCNQ5, KCTD2, KCTD3, KCTD5, KCTD9, KDM1A, KDM4B, KDM6B, KIAA0825, KIAA0930, KIAA1217, KIAA1958, KIF13A, KIF15, KIF18A, KIF20B, KIF21A, KIF7, KIFAP3, KLF12, KLF3, KLHDC7A, KLHL12, KLHL2, KLHL30, KLHL5, KLLN, KMT2A, KMT2B, KMT2C, KMT2E, KMT5C, KNTC1, KPNA3, KPNA4, KRT18, KTI12, KTN1, LAMA1, LAMB1, LAMP1, LAPTM5, LARP1B, LARP4B, LCE1C, LCE1E, LCLAT1, LCORL, LDAF1, LDB1, LDHB, LDLRAD3, LEMD3, LIMCH1, LIMD1, LIME1, LIMK2, LIN9, LINGO2, LMBR1, LMNA, LMNB1, LNPK, LNX2, LOC102723996, LOC110384692, LOC389831, LOXL2, LPGAT1, LPIN3, LRBA, LRCH1, LRCH4, LRIG3, LRP1, LRP10, LRP11, LRP12, LRPAP1, LRPPRC, LRRC42, LRRC56, LRRC8B, LRRC8C, LRRC8D, LRRFIP1, LSP1, LTBR, LUC7L2, LURAP1, LYPLA2, MAB21L3, MAD2L1, MAGI3, MAK16, MAL2, MALT1, MAMDC4, MAML2, MAMLD1, MAN2A1, MAN2B1, MAP1LC3A, MAP3K21, MAP3K5, MAP3K7, MAP4, MAP4K5, MAP7, MAPK13, MAPKAPK5, MAPKBP1, MARCHF6, MARCHF7, MAST2, MAST4, MBD2, MBNL1, MBOAT2, MBTD1, MC1R, MCC, MCM10, MCM2, MCM3, MCM4, MCM5, MCM6, MCM8, MCM9, MCMBP, MCTP1, MCTP2, MCU, MCUB, MDFI, MDFIC, MDK, MDM2, MDN1, ME2, MED13L, MEGF8, MEPCE, MET, MGAT2, MGRN1, MGST1, MIB1, MIB2, MICALL1, MICALL2, MIER1, MIGA1, MINK1, MIOS, MIPOL1, MKI67, MKNK2, MLF2, MLLT10, MMP14, MMS22L, MND1, MOB3A, MOB3C, MOV10, MRC2, MRE11, MROH6, MRPL27, MRPL3, MRPL4, MRPS9, MRTFB, MSH2, MSH3, MSH6, MSTO1, MTA2, MTBP, MTHFD1, MTHFD2L, MTMR2, MTPAP, MTPN, MTREX, MTRR, MTX1, MTX2, MUC19, MUC2, MYB, MYBL1, MYBL2, MYCBP2, MYCBPAP, MYH10, MYLK, MYO18A, MYO19, MYO1B, MYO1D, MYO9A, N4BP1, NAA15, NAA16, NAA25, NAA80, NAB1, NADSYN1, NAE1, NAF1, NALCN, NAMPT, NAP1L1, NAPEPLD, NAPRT, NASP, NAV2, NBEAL1, NBPF12, NBPF15, NBPF26, NBPF8, NBPF9, NCAPD3, NCBP2AS2, NCKAP1, NCOA3, NCOA6, NDC1, NDOR1, NDUFA2, NDUFAF1, NDUFAF2, NEBL, NECTIN1, NECTIN3, NECTIN4, NEDD1, NEDD4, NEDD4L, NEIL3, NETO2, NEU1, NFIA, NFIB, NFXL1, NFYB, NHERF1, NHLH2, NHLRC2, NIBAN2, NID1, NIN, NINJ1, NIPBL, NKTR, NKX2-5, NLK, NLN, NLRX1, NMD3, NME1, NME1-NME2, NNT, NOL10, NOP53, NOTCH1, NOTCH2, NOTCH2NLB, NPAT, NPEPL1, NR2C1, NR2C2, NR6A1, NSD2, NSD3, NSG1, NSRP1, NT5C2, NT5C3A, NT5DC3, NTRK1, NUAK2, NUDCD1, NUDT16L1, NUDT17, NUDT22, NUDT3, NUF2, NUMB, NUP107, NUP153, NUP155, NUP205, NUP35, NUP54, NUP58, NUP93, NUP98, NUPR1, OBI1, ODR4, OLA1, OPHN1, OPN3, OR1F1, ORAI3, ORC1, ORC3, OTUD4, OXCT1, OXR1, P2RY11, PADI3, PAICS, PAK6, PAM, PAN3, PANK1, PAPOLA, PAQR8, PARD3B, PARP8, PARPBP, PAWR, PBX3, PCDH7, PCGF5, PCLAF, PCNX1, PDCD10, PDCD6, PDE2A, PDE4C, PDE7A, PDF, PDK1, PDLIM7, PDS5A, PDS5B, PDSS1, PDZD8, PDZRN4, PEX11G, PEX16, PEX19, PGF, PHACTR2, PHF10, PHF14, PHF20L1, PHF3, PHIP, PHLDA3, PHLDB2, PHLDB3, PHLPP1, PHLPP2, PHTF2, PIAS1, PICALM, PIDD1, PIGK, PIGN, PIGQ, PIH1D1, PIK3C3, PIK3CA, PIKFYVE, PINX1, PIP4K2A, PIP5K1C, PISD, PITPNB, PITPNM1, PKN2, PKP2, PKP4, PLCD3, PLCH2, PLCXD2, PLD5, PLEC, PLEKHA1, PLEKHG5, PLIN4, PLK2, PLK3, PLK4, PLOD2, PLPP4, PLSCR1, PLSCR4, PLXDC2, PLXNA1, PLXNB1, PLXNB2, PLXNB3, PMS1, PMVK, PNLDC1, PNPT1, POGK, POLA1, POLD3, POLE, POLE2, POLH, POLK, POLQ, POLR2A, POLR2F, POLR2L, POLR3G, POMT1, POMZP3, POT1, POU2F1, PPA2, PPAN-P2RY11, PPARG, PPAT, PPIG, PPM1D, PPP1R15A, PPP2R2A, PPP3CA, PPP3CC, PPP3R1, PPP4R1, PPP4R2, PPP4R3B, PPP6R1, PPP6R3, PRDX1, PRDX5, PRIM2, PRKAB1, PRKACB, PRKCZ, PRKD2, PRKD3, PRKDC, PRKX, PRMT1, PRMT3, PRODH, PRORP, PROSER1, PRPF39, PRPF40A, PRPS2, PRR15L, PRR5L, PRRC2C, PRTG, PSIP1, PSMB10, PSMC5, PSMD8, PSPC1, PTBP2, PTCH2, PTCHD4, PTDSS1, PTK7, PTMA, PTP4A2, PTPN12, PTPN14, PTPRG, PTPRM, PTPRN2, PUM2, PURB, PUS7, PWWP2A, PYGO2, QKI, QRFPR, QSER1, QTMAN, R3HCC1L, R3HDM1, RAB28, RAB2A, RAB44, RABGAP1L, RABIF, RAD1, RAD18, RAD21, RAD51, RAD51AP1, RAD54B, RAD54L, RAI14, RALGAPA1, RALGDS, RANBP17, RANBP2, RANBP9, RAP1A, RAP1GAP2, RAP1GDS1, RAPGEF2, RAPGEF5, RAPGEF6, RAPH1, RASA1, RASA2, RASAL2, RASEF, RAVER2, RBBP4, RBBP8, RBFOX2, RBFOX3, RBL1, RBM25, RBM26, RBMS3, RCOR3, RDX, REEP3, REL, RELCH, RFC1, RFESD, RFWD3, RGPD3, RGPD4, RGPD5, RGPD6, RGPD8, RGS12, RGS16, RGS20, RHBDF2, RHEB, RHOC, RHOD, RHOT2, RIC1, RIC3, RICTOR, RIF1, RIMKLB, RIN1, RIOX1, RMI1, RNASE7, RNF138, RNF145, RNF2, RNF217, RNF38, RNF40, RNGTT, RNPEP, RO60, ROBO1, ROCK1, ROCK2, ROPN1L, ROS1, RPA1, RPA2, RPH3AL, RPL34, RPL36, RPL4, RPL7A, RPP25L, RPRD1A, RPS11, RPS15, RPS19, RPS2, RPS27L, RPS6KA3, RPS6KB2, RPS6KC1, RREB1, RRM2B, RSPH10B, RSPH10B2, RSRC1, RTKN2, RTL8A, RTN4, RUBCNL, RXRA, RYK, S100A14, S100A16, S100A2, S100A3, S100A4, SACK1H, SACS, SASS6, SATB2, SBF1, SBF2, SBNO2, SCAF11, SCAMP1, SCAMP3, SCAMP4, SCAND1, SCAND3, SCAPER, SCARF2, SCEL, SCLT1, SCMH1, SCNN1B, SCNN1G, SCRIB, SDC1, SDC4, SDSL, SEC24C, SEC61A1, SEC63, SEMA3A, SEMA3F, SEPTIN11, SEPTIN7, SEPTIN9, SERINC1, SERPINB6, SERTAD1, SESN1, SESTD1, SETD2, SETD5, SF3B6, SFMBT1, SFN, SFXN1, SGCE, SGMS2, SGPL1, SH2B1, SH2D2A, SH2D4A, SH3D19, SH3GL1, SH3PXD2B, SH3RF1, SH3RF3, SH3YL1, SHANK2, SHC1, SHPRH, SHTN1, SIK2, SIK3, SIMC1, SLBP, SLC11A2, SLC12A2, SLC12A4, SLC16A5, SLC16A7, SLC19A2, SLC20A1, SLC22A1, SLC25A11, SLC25A13, SLC25A22, SLC25A24, SLC25A28, SLC25A40, SLC30A7, SLC35A2, SLC35A3, SLC38A2, SLC39A10, SLC39A8, SLC41A2, SLC43A3, SLC44A1, SLC4A7, SLC50A1, SLC6A15, SLC71A2, SLC7A2, SLC9A1, SLF1, SLF2, SLK, SLMAP, SLX1A, SLX1B, SMAD2, SMAD4, SMARCA5, SMARCC1, SMC3, SMC4, SMC5, SMCHD1, SMG1, SMG7, SMNDC1, SMTN, SMYD2, SNORC, SNX13, SNX24, SNX25, SOCS6, SORCS2, SORD, SP4, SPACA6, SPATA18, SPC25, SPIDR, SPIN1, SPIRE1, SPMIP1, SPOPL, SPRED1, SPTLC3, SRC, SRCIN1, SREK1IP1, SRFBP1, SRGAP1, SRPK1, SRRM1, SRRT, SRSF11, SS18, SSR3, SSX2IP, STAG1, STAG2, STAMBPL1, STIL, STK11, STK17B, STK3, STK39, STMN1, STRBP, STRN, STT3B, STX2, STX6, STXBP2, STXBP5, SULF2, SULT1A1, SUMF2, SUPT20H, SUSD6, SUV39H2, SUZ12, SYBU, SYCE2, SYDE2, SYNCRIP, SYP, SYT8, SYTL1, SYTL2, TACC1, TACO1, TAF1B, TAF4B, TAF5L, TANC2, TAPT1, TARBP1, TASOR2, TASP1, TBC1D15, TBC1D22A, TBC1D30, TBC1D4, TBCA, TBL1XR1, TC2N, TCEA1, TCERG1, TCF12, TCFL5, TCTA, TDP1, TDRD7, TDRP, TEAD4, TEP1, TEX10, TEX29, TFCP2L1, TFDP2, TFPI, TGFBR2, THAP7, THBS1, THOC2, THOC6, TIGAR, TIMM13, TIMP1, TJP1, TKT, TLCD2, TLK1, TLL1, TLL2, TM7SF2, TM7SF3, TM9SF2, TMC4, TMC7, TMCC1, TMED9, TMEM107, TMEM123, TMEM131L, TMEM134, TMEM144, TMEM161B, TMEM209, TMEM245, TMEM259, TMEM33, TMEM38B, TMEM40, TMEM63B, TMEM91, TMPO, TMTC4, TMX3, TNFRSF10C, TNFRSF10D, TNFRSF12A, TNFRSF6B, TNFSF14, TNFSF9, TNIK, TNKS, TNKS2, TNNI2, TNPO1, TNRC18, TNS3, TOB1, TOB2, TOM1L1, TOMM70, TOPBP1, TP53I11, TP53I3, TP73, TPBG, TPD52, TPD52L1, TPGS1, TPI1, TPP2, TPR, TPRKB, TRABD2A, TRAF4, TRAM1, TRAPPC8, TRIM22, TRIM24, TRIM28, TRIM29, TRIM33, TRIM37, TRIM41, TRIM73, TRIM74, TRIO, TRIOBP, TRIP12, TRPC1, TRPS1, TSC2, TSC22D1, TSC22D2, TSC22D3, TSEN2, TSPAN9, TSSC4, TSTD1, TTC13, TTC21B, TTC39C, TTF2, TTI1, TTK, TTLL1, TTYH3, TUBA4A, TUBGCP6, TUSC2, TUSC3, TXLNG, TYSND1, U2SURP, UACA, UAP1, UBA6, UBAC2, UBC, UBE2E1, UBE2E2, UBE2E3, UBE2T, UBE2W, UBE3A, UBE3C, UBL3, UBL5, UBP1, UBR5, UBTD2, UCHL5, UCK2, UGCG, UGGT2, UHRF1, UHRF2, ULK1, ULK3, UNG, UPF2, UPK3B, UQCC4, URB2, URI1, USE1, USP12, USP13, USP14, USP21, USP24, USP25, USP28, USP3, USP34, USP37, USP38, USP6NL, UTP25, UTRN, UVRAG, VAPA, VAV2, VCF1, VEGFC, VGLL3, VIM, VKORC1L1, VMP1, VPS13A, VPS13B, VRK1, VRK2, VWA7, VWA8, VWCE, WAC, WASF3, WASL, WDFY4, WDHD1, WDPCP, WDR1, WDR26, WDR3, WDR35, WDR36, WDR75, WDR76, WDR83OS, WEE1, WHRN, WNK4, WNT9A, WRN, WWC2, XPC, XPO4, XPO5, XRCC2, XRCC5, XRN2, XYLB, YAF2, YBX1, YEATS2, YEATS4, YTHDC2, ZBTB7B, ZBTB7C, ZC3H12C, ZC3H13, ZC3H15, ZC3H7B, ZC3H8, ZCCHC7, ZDHHC14, ZDHHC21, ZEB1, ZFHX2, ZFP36L2, ZFPM1, ZFR, ZFYVE9, ZGRF1, ZMAT3, ZMYM2, ZMYM4, ZMYND11, ZNF100, ZNF141, ZNF143, ZNF148, ZNF215, ZNF280C, ZNF292, ZNF318, ZNF367, ZNF385A, ZNF425, ZNF431, ZNF561, ZNF580, ZNF595, ZNF598, ZNF638, ZNF639, ZNF644, ZNF658, ZNF672, ZNF695, ZNF704, ZNF714, ZNF718, ZNF732, ZNF786, ZNF79, ZNHIT2, ZNHIT6, ZRANB1, ZRANB2, ZSWIM6, ZYX, ZZZ3

Column: pbio.3001364.s029.xlsx-3A-_DESeq2_WTp53-RNA-seq_DESeq2_differential_analysis_at_annotated_gene_regions_in_WTp53_DMSO_vs_Nutlin
Caption: **S3 Data**  Numerical raw data.Associated with Fig 3. File contains tabs with labels corresponding to relevant panel.(XLSX)  Click here for additional data file
Genes (1041): AAAS, AARS1, ABCA12, ABCA5, ABTB2, ACD, ACTA2, ACTL8, ADAMTS7, ADGRG2, ADH5, ADISSP, ADM5, ADORA1, ADRB2, AEN, AFF3, AIF1L, AKAP7, AKR1B10, AKR1B15, AKT1, ALDH16A1, ALDH1A3, ALDH1L2, ALDH9A1, ANGPT1, ANGPTL4, ANK1, ANK2, ANKK1, ANKRA2, ANKRD29, ANKRD33B, ANKRD65, ANKRD9, ANLN, ANO9, ANP32B, ANP32E, ANXA4, AP3M2, APLP1, APOBEC3B, APOBEC3C, APOBEC3D, APOLD1, ARAP1, AREG, ARHGAP11A, ARHGAP11A-SCG5, ARHGAP11B, ARHGAP22, ARHGAP27, ARHGAP30, ARHGAP33, ARHGEF16, ARL14, ARL4C, ARL6IP1, ARL6IP6, ARLN, ARSA, ARSK, ARVCF, ASF1B, ASPA, ASPM, ASTN2, ATAD2, ATAD5, ATF3, ATG4A, ATOSA, ATOSB, ATP6AP2, ATP6V0A1, ATP6V0C, ATP6V1E1, ATRIP, ATXN7L2, AURKA, AURKB, BAG3, BAHCC1, BAIAP2L1, BAK1, BARD1, BAX, BBC3, BBS2, BCL2, BCL2L1, BCL2L12, BCL7A, BDH1, BDNF, BIK, BIRC5, BLCAP, BLM, BLNK, BLOC1S2, BMP2, BNIP3, BRCA1, BRCA2, BRD8, BRIP1, BRME1, BTBD19, BTG2, BUB1, BUB1B, BUB1B-PAK6, C11orf91, C12orf75, C18orf54, C1orf116, C1orf174, C1orf21, C1orf74, C21orf58, C4B, C4orf46, C5, C5orf34, C9orf40, CA2, CABLES2, CABYR, CALML3, CAMK2B, CAMKK1, CAPN1, CARD18, CASZ1, CBR3, CBX1, CC2D1B, CCDC150, CCDC18, CCDC34, CCDC66, CCDC77, CCDC90B, CCDC9B, CCHCR1, CCNA1, CCNA2, CCNB1, CCNB2, CCND2, CCNE2, CCNF, CCNK, CD70, CD74, CDC20, CDC25A, CDC25C, CDC45, CDC6, CDC7, CDCA2, CDCA3, CDCA5, CDCA7L, CDCA8, CDH1, CDH24, CDIP1, CDK1, CDK2, CDK4, CDKN1A, CDKN2C, CDKN3, CDT1, CEACAM1, CEL, CENPA, CENPE, CENPF, CENPH, CENPI, CENPK, CENPL, CENPM, CENPN, CENPQ, CENPU, CENPW, CENPX, CEP128, CEP164, CEP170B, CEP55, CEP57, CES2, CES4A, CFAP119, CFAP251, CHAC1, CHADL, CHAF1A, CHAF1B, CHCHD3, CHEK1, CHFR, CHIC2, CHMP1B, CHMP3, CHN1, CHPT1, CHTF18, CIMIP2A, CIP2A, CIT, CITED4, CKAP2L, CKAP4, CKLF, CKLF-CMTM1, CKS1B, CKS2, CLCA2, CLN8, CLSPN, CLTRN, CNTLN, CNTRL, CNTROB, COL17A1, COL27A1, COL2A1, COQ2, CPAP, CPM, CPT2, CROT, CSMD3, CSNK1E, CSPG4, CSRP2, CTNNBIP1, CTNS, CTTN, CUL9, CYB5R5, CYFIP2, CYGB, CYP4F11, CYP4F2, CYP4F3, CYP4X1, CYRIA, CYSRT1, DAW1, DBF4, DBF4B, DBNDD2, DCAF15, DCAF4L1, DCLRE1B, DCPS, DCTN5, DCUN1D3, DDB2, DDIAS, DDX11, DDX39A, DEK, DEPDC1B, DGAT2, DGKA, DHFR, DIAPH3, DIP2C, DIS3L, DISP2, DKK1, DLGAP5, DNAH11, DNAI3, DNAJC9, DOLPP1, DONSON, DQX1, DRAM1, DRP2, DSCC1, DSE, DSG3, DSN1, DTL, DTYMK, DUOX1, DUOX2, DUSP14, DUSP3, DUSP5, DUT, DYNC2I2, E2F1, E2F2, E2F8, ECM2, ECT2, EDA2R, EFNB1, EGLN3, EHD1, EIF4H, ELAPOR1, ELFN2, ELL, EMP2, EPAS1, EPHA2, EPN3, EPOP, EPOR, EPPK1, EPS8L2, ERCC6L, ERFE, ESCO2, ESPL1, ETV7, EXO1, EXOC7, EXOSC8, EXOSC9, EYA1, EZH2, F11R, F3, F5, F8, FAAP24, FAM111B, FAM13C, FAM149B1, FAM161A, FAM20C, FANCA, FANCB, FANCD2, FANCE, FANCG, FANCI, FBF1, FBXL18, FBXO10, FBXO22, FBXO43, FBXO5, FDXR, FEN1, FGFR2, FHL2, FIG4, FIGNL1, FOSL1, FOXM1, FOXRED2, FRMD8, FRMPD2, FSTL1, FUCA1, GADD45A, GADD45G, GAMT, GAS1, GAS2L3, GBP3, GDF15, GDPD5, GGH, GGT6, GINS1, GINS2, GINS3, GINS4, GIT1, GJB2, GJB5, GLMP, GLS2, GLTP, GLUD2, GM2A, GNG4, GOLM1, GPC1, GPER1, GPR87, GPRIN1, GPT2, GPX8, GRIN2C, GRK6, GSDMA, GSDME, GTPBP3, GTSE1, GVQW3, H2AX, H2AZ1, H2AZ2, HADH, HASPIN, HAUS1, HAUS5, HAUS7, HAUS8, HELLS, HES2, HES7, HHAT, HIRIP3, HJURP, HMGB1, HMGB2, HMGN2, HMGN5, HMMR, HNRNPA0, HNRNPUL1, HNRNPUL2, HOXC13, HPF1, HPSE, HSPB8, HSPG2, HYLS1, ICAM1, ID3, IDH2, IER5, IFI44L, IFNLR1, IGFBP2, IGFL2, IGFLR1, IKBIP, IL1A, IL1B, IL20RA, IL22RA1, IL33, IL4R, IMPA2, INAFM2, INCENP, ING2, INHBA, INKA2, INPP1, INPP5D, INTS14, IQCJ-SCHIP1, IQGAP3, IRAK2, IRX3, IRX5, ISCU, ITFG1, ITFG2, ITGAM, IVL, JDP2, JMJD7, KANK3, KCNK6, KCNQ3, KCNS3, KCTD15, KDM4B, KEL, KHK, KIAA0513, KIF11, KIF14, KIF15, KIF18A, KIF18B, KIF20A, KIF20B, KIF21B, KIF22, KIF23, KIF24, KIF2C, KIF4A, KIF4B, KIFC1, KLHL30, KLLN, KMT5A, KNL1, KNSTRN, KPNA2, KRABD3, KRT23, KSR1, LAMA1, LAMB3, LARS1, LCE1A, LCE1B, LCE1C, LCE1D, LCE1E, LCE1F, LCORL, LDB1, LGALS7, LGALS7B, LHX2, LIF, LIMK2, LIN9, LMNB1, LMO4, LRATD1, LRP11, LRR1, LRRC20, LRRC45, LRRCC1, LSM4, LURAP1L, LY6D, LYNX1, LYPLA2, MAD2L1, MAGOHB, MAMDC4, MAP2K6, MAP3K6, MAPK13, MAPKBP1, MAPRE3, MARCHF2, MARCHF3, MARVELD2, MBOAT1, MCAM, MCM10, MCM2, MCM3, MCM4, MCM5, MCM6, MCM7, MCUB, MCUR1, MDC1, MDFI, MDM2, MDM4, MED30, MELK, MICALL1, MICALL2, MID1IP1, MIS18A, MIX23, MKI67, MLF2, MMP24, MMP24OS, MMRN2, MND1, MNX1, MOB3A, MOSPD1, MRI1, MRPL27, MSH5, MSX2, MTA2, MTBP, MTCL1, MTFP1, MTFR2, MUC19, MUC2, MUC5AC, MYB, MYBL1, MYBL2, MYBPHL, MYO19, MYRF, NACC2, NADSYN1, NANOS1, NARS2, NASP, NCAPD2, NCAPG, NCAPG2, NCAPH, NCS1, NDC80, NECTIN4, NEIL3, NEK2, NEURL1B, NFIB, NFYB, NGEF, NGFR, NHLH2, NIBAN2, NID1, NIF3L1, NINJ1, NIT1, NKX1-2, NMNAT2, NMU, NOPCHAP1, NOTCH1, NREP, NRGN, NRM, NRTN, NSD2, NSG1, NT5DC2, NUF2, NUP210, NUP85, NUSAP1, ODF2, OGG1, OIP5, ORC1, ORC3, ORC6, OSBP2, OSR1, OXNAD1, P2RY2, P4HA2, PADI4, PAG1, PAGR1, PAK6, PAQR4, PAQR7, PAQR8, PARD6B, PARD6G, PARP2, PARPBP, PASK, PATZ1, PBK, PCBP4, PCF11, PCLAF, PCNT, PDE7A, PDE7B, PDP1, PECAM1, PGAP4, PGF, PHF19, PHLDA3, PHLDB3, PI4K2A, PIDD1, PIF1, PIMREG, PKMYT1, PLAC8, PLAU, PLCD3, PLCH2, PLCXD1, PLD5, PLEKHF1, PLEKHG1, PLEKHO2, PLIN4, PLK1, PLK2, PLK3, PLK4, PLPP2, PLPP6, PLXNB3, PMCH, PMP22, POC1A, POLA2, POLD1, POLD3, POLE, POLE2, POLH, POLQ, POP7, POPDC1, PPIH, PPM1J, PPP1R15A, PPP1R3B, PPP2R3B, PRAG1, PRC1, PRDM1, PRIM1, PRIMPOL, PRKAB1, PRKAB2, PRKCD, PRKX, PROCR, PRR11, PRR15, PSAT1, PSCA, PSIP1, PSRC1, PSTPIP2, PTAFR, PTCHD4, PTK7, PTMA, PTTG1, PXK, PXT1, PYHIN1, RAB1A, RACGAP1, RAD51, RAD51AP1, RAD54B, RAD54L, RALGDS, RANBP1, RAP2B, RAPGEF3, RASAL1, RCCD1, RDM1, RECQL4, REEP2, RETSAT, RFC2, RFC3, RFC4, RFC5, RGS12, RGS16, RGS20, RHBDF2, RHEBL1, RHNO1, RHOC, RHOD, RIBC2, RIC3, RIMS3, RIN1, RINL, RIOK3, RMI2, RMP64, RNASE7, RNASEH2A, RNASEH2B, RND3, RNF103-CHMP3, RNF145, RNF157, RNF19B, RNF20, RNF26, RNPEP, RPA2, RPP25, RPS27L, RRM2, RTKN2, RUMY1, RUMY2, RUMY3, RUMY4, RUSC1, RUSC2, S100A10, S100A2, S100A3, S1PR4, SAAL1, SACK1D, SACK1F, SAE1, SAPCD2, SARM1, SASS6, SAT1, SCARA3, SCG5, SCHIP1, SCLT1, SCLY, SCN3B, SCRIB, SDC1, SDC4, SDCBP2, SEC31A, SEMA3B, SEMA6B, SEPTIN4, SEPTIN9, SERF1A, SERF1B, SERPINB2, SERPINH1, SERTAD1, SERTAD4, SESN1, SESN2, SET, SFN, SGCE, SGO1, SGO2, SH2D2A, SH2D4A, SH3RF2, SHCBP1, SHMT1, SIAH2, SIRPB2, SIVA1, SKA1, SKA3, SLAMF7, SLBP, SLC12A8, SLC1A4, SLC22A15, SLC22A4, SLC22A5, SLC25A20, SLC25A22, SLC2A8, SLC35E3, SLC43A1, SLC43A3, SLC44A2, SLC44A3, SLC44A5, SLC48A1, SLC49A4, SLC68A1, SLC7A6OS, SLC9A1, SLCO2A1, SLFN5, SMC2, SMC3, SMC4, SMCO4, SMIM10L2A, SMOC1, SNRPB, SNX1, SORBS1, SPAG5, SPATA18, SPC24, SPC25, SPDL1, SPRY2, SPRYD4, SRSF8, SSRP1, SSUH2, STARD8, STAT6, STIL, STK10, STMN1, STT3A, STX3, SUGCT, SUSD6, SUV39H1, SYBU, SYN3, SYT12, SYTL2, TACC3, TAF3, TAF5, TAP1, TAX1BP3, TCF19, TCOF1, TCP11L1, TEDC1, TEDC2, TEX14, TFCP2L1, THAP10, THBD, THOC6, THOP1, THSD1, TICRR, TIGAR, TIMELESS, TIMM10, TINF2, TIPE1, TK1, TLE3, TLE4, TLX2, TMBIM1, TMC7, TMEM109, TMEM144, TMEM164, TMEM229B, TMEM40, TMEM63B, TMEM97, TNFAIP1, TNFRSF10B, TNFRSF10C, TNFRSF12A, TNFRSF14, TNFRSF9, TNFSF4, TNFSF9, TNS1, TONSL, TOP2A, TP53I11, TP53I3, TP53INP1, TPTEP2-CSNK1E, TPX2, TRAF4, TRAIP, TRANK1, TRAPPC14, TREM2, TREX1, TRIAP1, TRIB1, TRIB2, TRIM22, TRIM26, TRIM3, TRIM38, TRIML2, TRIP13, TRNP1, TROAP, TSEN15, TSPAN10, TTC39B, TTK, TTYH3, TUBD1, TUSC2, TXNDC12, TXNDC5, TYRO3, UACA, UBE2C, UBE2S, UBE2T, UBTD1, UHRF1, UNG, UQCC1, USP1, USP11, USP28, VAMP8, VANGL2, VAV2, VCF1, VLDLR, VPS25, VPS37B, VRK1, VSIG10, WDFY4, WDHD1, WDR1, WDR5, WDR62, WDR76, WDR90, WNT9A, WRAP53, WRAP73, XDH, XKR6, XPC, XRCC1, XRCC2, XRCC3, ZBED3, ZFAND3, ZFP90, ZFYVE1, ZGRF1, ZMAT3, ZNF195, ZNF337, ZNF367, ZNF385A, ZNF441, ZNF511, ZNF513, ZNF519, ZNF530, ZNF561, ZNF674, ZNF695, ZNF704, ZNF746, ZNF79, ZWINT
